Gene lists read by software from the paper's tables and supplementary files (Rummagene). Names were converted to human gene symbols, whatever the organism studied; row order is not kept.

Genes (222): ACAT1 ACO2 ACTA1 ACTB ACTBL2 ACTN4 ACTR3 AK2 AKAP13 ALDH18A1 ALDH9A1 ALDOA ANXA2 ANXA5 ANXA7 ARHGAP22 ARHGDIA ATIC ATP5F1A ATP5F1B ATP5F1D CAND1 CAPG CCT2 CCT3 CFL1 CKAP4 CLTC CLUH CMPK1 COX5A COX5B CS CUL3 CUL4B DBI DDX1 DDX21 DIS3 DNAJB1 DOCK7 ECHS1 EEF1D EEF2 EIF2B5 EIF3B EIF4B EIF4H EIF5A ENO1 EPPK1 ETFA ETFB FAM120C FASN FBL FEN1 FKBP4 FLNA FLNB GAPDH GCN1 GMPS GSN GSPT1 GTF2B GTF2F2 H4C1 HDLBP HERC1 HINT2 HLTF HNRNPA1 HNRNPA2B1 HNRNPA3 HNRNPC HNRNPD HNRNPF HNRNPH1 HNRNPH2 HNRNPH3 HNRNPK HNRNPL HNRNPM HNRNPU HNRNPUL2 HSP90AA1 HSP90AB1 HSP90B1 HSPA1A HSPA5 HSPA6 HSPA8 HSPA9 HSPB1 HSPD1 IGF2BP2 KHSRP KIF13B KRT14 KRT18 KRT28 KRT5 KRT6B LAMA5 LARP4 LGALS7 LMNA LONP1 LRRC47 MCCC1 MCM3 MCM5 MCM6 MDH2 MIF MRPL48 MRPS30 MYH9 NAP1L1 NEB NFS1 NUCLEOLIN NUDT21 OLA1 OXCT1 PABPC1 PABPC4 PC PCBP1 PDHA1 PDLIM1 PFN1 PGD PGK1 PHGDH PIK3R4 PKM PLEC POLR2A PPIA PRDX1 PSMA1 PTBP1 PURB RAD23A RBFOX2 RBM12 RBM14 RBM3 RNMT RPL12 RPL13 RPL13A RPL15 RPL18 RPL19 RPL24 RPL26 RPL27 RPL27A RPL30 RPL31 RPL4 RPL5 RPL6 RPL7 RPL8 RPS10 RPS11 RPS13 RPS16 RPS18 RPS19 RPS20 RPS21 RPS26 RPS3A RPS6 RPS8 RPS9 RPSA S100A4 SEC22B SERPINH1 SF3B2 SF3B3 SHMT2 SLC25A5 SND1 SNRPA1 SNRPN SNW1 SRRM2 SRSF1 SRSF2 SSBP1 SUPT6H SYT7 TFRC THOP1 TLR10 TMPO TOMM34 TPI1 TPM2 TRAP1 TRIM28 TTN TUBA1B TUBB TUBB2A TUBB6 TXN2 U2AF2 UBA1 USP5 VCP VIM YWHAB YWHAQ YWHAZ
Column: jvi.00498-24-s0004.xlsx-Peptides-Proteins_identified_by_ChIRP-MS_of_Rhinovirus_Ooi_et_al_2019

Genes (17): ARHGAP12 ARID4B CBX8 CCT2 GTPBP3 HLTF HNRNPM KRT18 LIG3 NEDD1 PABPC3 PTBP1 PUF60 RPL12 SF3B2 TUBGCP6 YAP1
Column: jvi.00498-24-s0004.xlsx-Peptides-cvb3_4h_Degradomics_SAEED_et_al_2020

Genes (40): ARHGAP12 ARID4B CBX8 CNBP EEF1D EIF4H EPPK1 HLTF HNRNPA2B1 HNRNPD HNRNPK HNRNPL HNRNPM LARP4 LIG3 LMO7 LSM14A MATR3 NEDD1 PABPC1 PABPC3 PABPC4 PCBP1 PLEC PRDX4 PTBP1 RBM12 RBM14 RPL26 RPRD2 SCRIB SEC31A SF3B2 SHMT2 SP3 SQSTM1 SRRM2 TMPO UBQLN1 YAP1
Column: jvi.00498-24-s0004.xlsx-Peptides-CVB_1_Degradomics_SAEED_et_al_2020

Genes (36): ARHGAP12 ARID4B CBX8 CNBP EEF1D EIF4H EPPK1 HLTF HNRNPA2B1 HNRNPD HNRNPK HNRNPL HNRNPM LARP4 LIG3 LMO7 LSM14A MATR3 NEDD1 PABPC1 PABPC3 PABPC4 PCBP1 PLEC PRDX4 PTBP1 RBM12 RBM14 RPL26 RPRD2 SCRIB SEC31A SP3 SQSTM1 TMPO YAP1
Column: jvi.00498-24-s0004.xlsx-Peptides-CVB_2_Degradomics_SAEED_et_al_2020

Genes (35): ARHGAP12 ARID4B CBX8 CNBP EEF1D EIF4H EPPK1 HLTF HNRNPA2B1 HNRNPD HNRNPK HNRNPL HNRNPM LARP4 LIG3 LMO7 LSM14A MATR3 NEDD1 PABPC1 PABPC3 PABPC4 PCBP1 PLEC PTBP1 RBM12 RBM14 RPL26 RPRD2 SCRIB SEC31A SP3 SQSTM1 TMPO YAP1
Column: jvi.00498-24-s0004.xlsx-Peptides-CVB_3_Degradomics_SAEED_et_al_2020

Genes (33): ARHGAP12 ARID4B CBX8 CNBP EEF1D EIF4H EPPK1 FEN1 HNRNPD HNRNPK HNRNPM HSP90AB1 LSM14A MATR3 NEDD1 PABPC1 PABPC3 PCBP1 PLEC PRKCSH PTBP1 RBM12 RBM14 RPL26 RPRD2 SCRIB SF3B2 SHMT2 SQSTM1 TAF7 TMPO UBQLN1 YAP1
Column: jvi.00498-24-s0004.xlsx-Peptides-PV_1_Degradomics_SAEED_et_al_2020

Genes (34): ARHGAP12 ARID4B CBX8 EEF1D EIF4H EPPK1 FEN1 HNRNPD HNRNPK HNRNPL HNRNPM HSP90AB1 LARP4 LSM14A MATR3 NEDD1 PABPC1 PABPC3 PCBP1 PLEC PRKCSH PTBP1 PUF60 RBM12 RBM14 RPL26 RPRD2 SCRIB SHMT2 SQSTM1 TAF7 TMPO UBQLN1 YAP1
Column: jvi.00498-24-s0004.xlsx-Peptides-PV_2_Degradomics_SAEED_et_al_2020

Genes (31): ARHGAP12 ARID4B CBX8 EEF1D EIF4H EPPK1 FEN1 HNRNPD HNRNPK HNRNPM HSP90AB1 LSM14A MATR3 NEDD1 PABPC1 PABPC3 PCBP1 PLEC PRKCSH PTBP1 PUF60 RBM12 RBM14 RPL26 RPRD2 SCRIB SRRM2 TAF7 TMPO UBQLN1 YAP1
Column: jvi.00498-24-s0004.xlsx-Peptides-PV_3_Degradomics_SAEED_et_al_2020

Genes (38): ARHGAP12 ARID4B CBX8 CNBP EEF1D EIF4H EPPK1 FEN1 HNRNPA2B1 HNRNPD HNRNPL HNRNPM HSP90AB1 KRT18 LARP4 MATR3 NEDD1 OGA PABPC1 PABPC3 PABPC4 PCBP1 PLEC PRDX4 PTBP1 PUF60 RBM12 RBM14 RPL26 RPRD2 SCRIB SF3B2 SP3 SQSTM1 SRRM2 TAF7 TMPO YAP1
Column: jvi.00498-24-s0004.xlsx-Peptides-HRV_1_Degradomics_SAEED_et_al_2020

Genes (39): ARHGAP12 ARID4B CBX8 CNBP EEF1D EIF4H EPPK1 FEN1 HNRNPA2B1 HNRNPD HNRNPK HNRNPL HNRNPM HSP90AB1 KRT18 LARP4 MATR3 NEDD1 OGA PABPC1 PABPC3 PABPC4 PCBP1 PLEC PRDX4 PTBP1 PUF60 RBM12 RBM14 RPL26 RPRD2 SCRIB SF3B2 SP3 SQSTM1 SRRM2 TAF7 TMPO YAP1
Column: jvi.00498-24-s0004.xlsx-Peptides-HRV_2_Degradomics_SAEED_et_al_2020

Genes (39): ARHGAP12 ARID4B CBX8 EEF1D EPPK1 FEN1 HNRNPA2B1 HNRNPD HNRNPK HNRNPL HNRNPM HSP90AB1 KRT18 LARP4 MATR3 NEDD1 OGA PABPC1 PABPC3 PABPC4 PCBP1 PLEC PRDX4 PRKCSH PTBP1 PUF60 RBM12 RBM14 RPL26 RPRD2 SCRIB SF3B2 SHMT2 SP3 SQSTM1 SRRM2 TAF7 TMPO YAP1
Column: jvi.00498-24-s0004.xlsx-Peptides-HRV_3_Degradomics_SAEED_et_al_2020

Genes (42): ARHGAP12 ARID4B CBX8 CNBP EEF1D EIF4H EPPK1 FEN1 HLTF HNRNPA2B1 HNRNPD HNRNPK HNRNPL HNRNPM IGF2BP2 KRT18 LARP4 LIG3 LMO7 MATR3 NEDD1 OGA PABPC1 PABPC3 PABPC4 PCBP1 PLEC PRKCSH PTBP1 PUF60 RBM12 RBM14 RPL26 RPRD2 SCRIB SEC31A SF3B2 SP3 SQSTM1 SRRM2 TMPO YAP1
Column: jvi.00498-24-s0004.xlsx-Peptides-EV70_1_Degradomics_SAEED_et_al_2020

Genes (42): ARHGAP12 ARID4B CBX8 CNBP EEF1D EIF4H EPPK1 FEN1 HLTF HNRNPA2B1 HNRNPD HNRNPK HNRNPL HNRNPM IGF2BP2 KRT18 LARP4 LIG3 LMO7 LSM14A MATR3 NEDD1 OGA PABPC1 PABPC3 PABPC4 PCBP1 PLEC PRKCSH PTBP1 RBM12 RBM14 RPL26 RPRD2 SCRIB SEC31A SF3B2 SP3 SQSTM1 SRRM2 TMPO YAP1
Column: jvi.00498-24-s0004.xlsx-Peptides-EV70_2_Degradomics_SAEED_et_al_2020

Genes (43): ARHGAP12 CBX8 CNBP EEF1D EIF4H FEN1 HLTF HNRNPA2B1 HNRNPD HNRNPK HNRNPL HNRNPM HSP90AB1 IGF2BP2 KRT18 LARP4 LIG3 LMO7 LSM14A MATR3 NEDD1 OGA PABPC1 PABPC3 PABPC4 PCBP1 PLEC PRDX4 PRKCSH PTBP1 PUF60 RBM12 RBM14 RPL26 RPRD2 SCRIB SEC31A SF3B2 SP3 SQSTM1 SRRM2 TAF7 TMPO
Column: jvi.00498-24-s0004.xlsx-Peptides-EV70_3Degradomics_SAEED_et_al_2020

Genes (34): ARID4B CBX8 CNBP HLTF HNRNPA2B1 HNRNPD HNRNPK HNRNPL HNRNPM IGF2BP2 KRT18 LARP4 LIG3 LMO7 MATR3 NEDD1 OGA PABPC1 PABPC3 PCBP1 PLEC PRKCSH PTBP1 PUF60 RBM12 RBM14 RPL26 RPRD2 SCRIB SEC31A SHMT2 SP3 UBQLN1 YAP1
Column: jvi.00498-24-s0004.xlsx-Peptides-EV71_1_Degradomics_SAEED_et_al_2020

Genes (34): ARID4B CBX8 CNBP EIF4H HLTF HNRNPD HNRNPK HNRNPL HNRNPM IGF2BP2 KRT18 LARP4 LIG3 LMO7 MATR3 NEDD1 OGA PABPC1 PABPC3 PCBP1 PLEC PRKCSH PTBP1 RBM12 RBM14 RPL26 RPRD2 SCRIB SEC31A SF3B2 SHMT2 SP3 UBQLN1 YAP1
Column: jvi.00498-24-s0004.xlsx-Peptides-EV71_2_Degradomics_SAEED_et_al_2020

Genes (35): ARHGAP12 ARID4B CBX8 CNBP EPPK1 HLTF HNRNPD HNRNPK HNRNPL HNRNPM IGF2BP2 KRT18 LARP4 LIG3 LMO7 MATR3 NEDD1 OGA PABPC1 PABPC3 PCBP1 PLEC PRKCSH PTBP1 PUF60 RBM12 RBM14 RPL26 RPRD2 SCRIB SEC31A SHMT2 SP3 UBQLN1 YAP1
Column: jvi.00498-24-s0004.xlsx-Peptides-EV71_3_Degradomics_SAEED_et_al_2020

Genes (203): ABAT ACAT1 ACO2 ACTB ACTBL2 ACTN4 ACTR3 AK2 ALDH18A1 ALDH5A1 ALDH9A1 ALDOA ANXA2 ANXA7 ARHGDIA ASPH ATP1A1 BCR CALD1 CAND1 CCT3 CFL1 CHD4 CKAP4 CLUH CMPK1 CNOT2 COX5B CRAT CS CTNND1 CUL3 DDX1 DDX21 DIS3 DPYSL2 EEF1D EIF4B EIF4H EIF5A EMC1 EMD ENO1 ETFB FASN FBL FKBP11 FKBP4 FLNA FLNB FXR2 GAPDH GCN1 GSPT1 GSTP1 H4C1 HBS1L HCFC1 HDLBP HINT1 HINT2 HNRNPA1 HNRNPA2B1 HNRNPA3 HNRNPC HNRNPH1 HNRNPK HNRNPL HNRNPM HNRNPU HSP90AA1 HSP90AB1 HSP90B1 HSPA1L HSPA5 HSPA8 HSPA9 HSPB1 HSPD1 HYOU1 IGF2BP2 KHSRP KRT14 KRT5 KRT6B LONP1 LRRC47 MARS2 MCCC1 MCM3 MCM5 MCM6 MDH2 MRPS11 MYH10 MYH9 NAP1L1 NDUFAB1 NEB NIPSNAP1 NME4 NSFL1C NT5DC2 OGDH OLA1 OXCT1 P4HB PABPC1 PC PDHA1 PDIA3 PDIA6 PDLIM1 PFN1 PGD PGK1 PHGDH PKM POLR2A PPIA PRDX1 PRDX4 PRKCSH PSMD7 PTBP1 PURB RBFOX2 RBM3 RBM4B REXO2 RNMT RPL12 RPL13 RPL13A RPL15 RPL18 RPL18A RPL19 RPL24 RPL26 RPL27A RPL30 RPL31 RPL4 RPL5 RPL6 RPL7 RPL8 RPS10 RPS11 RPS13 RPS16 RPS18 RPS21 RPS26 RPS28 RPS3A RPS6 RPS8 RPS9 RPSA SCAF8 SEC23B SEC31A SERPINH1 SF3B3 SHMT2 SLC25A5 SMG8 SND1 SRM SRP68 SRRM2 SRSF1 SRSF2 SSBP1 SUPT6H TFRC TGM2 TIMMDC1 TMED10 TMPO TOMM34 TPI1 TRIM28 TUBA1B TUBB TUBB2A TUBB6 TXN2 U2AF2 UBA1 UBR4 UGP2 UQCRFS1 USP5 VAPA VCP VIM WIZ YWHAB YWHAQ YWHAZ
Column: jvi.00498-24-s0004.xlsx-Peptides-Proteins_identified_by_ChIRP-MS_of_Dengue_and_zika_Ooi_et_al_2019

Genes (22): ALDOA BUB1B CALD1 FLNA HDDC3 HDLBP HNRNPD HNRNPU IRS2 LMNA LRRC47 LSM14A MYH10 PTBP1 PUF60 RPS21 SF3B2 SPTBN1 SRRM2 SUPT6H TUBB4A YAP1
Column: jvi.00498-24-s0004.xlsx-Peptides-SARS-CoV-2_3CLpro_degromics_Pablos_et_al_2021

Paper: PMC11265341
